Paper: PMC7921686
Source: Rummagene, which extracts columns of genes from supplementary tables. Genes are given as human symbols even where the study used another organism, and not in the table's order.

Column: 41598_2021_Article_84380.nxml--Gene_symbol
Caption: value of Edge Betweenness. Based on the network topology analysis, the betweenness centrality is 0.0**2**  Hub genes in NSCLC treated fucosterolGRB2EGFRMAPK1SRCIGF1MAPK8
Genes (134): PDE4B, MAPK8, FKBP1A, CDK2, FNTA, FABP7, NR1I2, ESRRA, HMOX1, GSTA1, TRAPPC3, PDE3B, PRKCQ, KDR, HNMT, ESR1, MTAP, PDPK1, SULT1E1, LCK, HMGCR, HSD17B1, CYP2C8, PCTP, ALB, PRKACA, PNMT, MAPK1, MET, NQO1, F2, RARB, MMP2, GC, NR1H4, ABO, PDE4D, KIT, AKR1C1, CES1, ABL1, CYP2C9, ADH5, REN, RXRB, CTNNA1, PIK3R1, NR1I3, MAP2K1, AKR1B1, STS, ITK, HSP90AA1, KIF11, SRC, HDAC8, HNF4G, HSD11B1, ADAM17, NR1H3, GSTP1, TTPA, TEK, DPP4, DPEP1, THRB, EPHX2, HSP90AB1, ZAP70, SYK, EPHB4, ADK, PTPN1, WAS, CRABP2, TTR, RARG, IL2, SEC14L2, GRB2, FABP3, PPARA, BACE1, TGM3, FGFR1, PROCR, LCN2, ACADM, TNNC1, MAOB, JAK3, MMP13, GM2A, PPP5C, GLO1, EGFR, RBP4, MAPK10, MAPK14, PTPN11, BMP2, PIM1, PPARD, AR, GART, NR3C1, NR3C2, MMP3, CA2, IGF1, FECH, RARA, CASP7, SERPINA1, VDR, CHEK1, FABP6, CASP3, APOA2, SHBG, MDM2, BLVRB, SULT2B1, RORA, ERBB4, PGR, MAOA, AKR1C2, SULT2A1, CA1, NR1H2, PGF, AKR1C3, MAPKAPK2

Column: 41598_2021_Article_84380.nxml--Name
Caption: value of Edge Betweenness. Based on the network topology analysis, the betweenness centrality is 0.0**2**  Hub genes in NSCLC treated fucosterolGRB2EGFRMAPK1SRCIGF1MAPK8
Genes (6): MAPK1, SRC, EGFR, GRB2, IGF1, MAPK8
